Paper: PMC8473828
Gene lists read by software from the paper's tables and supplementary files (Rummagene). Names were converted to human gene symbols, whatever the organism studied; row order is not kept.

Column: DataSheet_1.docx-1-Specificity
Caption: clinical groups (Figure 1D) and independently of HBeAg, HBsAg, ALT or HBV DNA levels (**Supplementary Figure 1**)  Click here for additional data file
Genes (18): CD14, CD27, CD274, CD28, CD4, CD8A, ICOS, IFNA1, IL10, IL2, IL7R, LAG3, LAMP1, NCAM1, PDCD1LG2, TIGIT, TNF, TNFRSF18
